Paper: PMC11419236 (part 1 of 2)
Source: Rummagene, which extracts columns of genes from supplementary tables. Genes are given as human symbols even where the study used another organism, and not in the table's order.

Column: media-2.pdf-4-Assay_Target; media-2.pdf-4-Gene_symbol
Genes (100): PHLDB2, PSG1, GHR, SERPINI1, NPTX2, RBM25, GSTA1, RAB37, PDGFC, FGD3, CDAN1, SERPINE1, FUS, DDX1, CLGN, DGKA, NIT1, AKAP12, SPARC, VGF, ANGPT1, CPXM1, SNX18, PLPBP, ERI1, DKK1, DNAJB14, ADH4, SERPINE2, FGL1, PCBP2, VEGFC, RFC4, LRRN1, MYL1, BRD1, PSRC1, PENK, SLC39A5, ZNF830, MGMT, GFAP, GLYR1, VCPKMT, AP3S2, NEFL, SERPINA5, PARD3, RAD51, EDF1, GDF15, CXCL6, GET3, CGN, MOCS2, GORASP2, PQBP1, CEP290, EREG, IGFBPL1, RRAS, TREML1, IFIT3, SERPINA11, SNX5, PER3, CDK5RAP3, SSH3, GALNT2, NFKBIE, LZTFL1, CRYM, KYAT1, ADH1B, APP, AHSG, PDGFA, KIRREL1, OPLAH, PHYKPL, CNDP1, HPGDS, CHLSN, RGCC, SMS, AHNAK, PTX3, HGFAC, RAPGEF2, PF4, CCN2, GP5, MSMB, PPBP, GART, GID8, NPTXR, LYPD3, SAFB2, RPL14

Column: media-2.pdf-5-TACSTD2; media-2.pdf-5-TACSTD2_1
Genes (102): VIPR1, BCAN, AK2, CCL13, CETN3, NRXN3, DAAM1, GNPDA2, DNAJB6, BCL7B, ARID3A, DLG4, GLA, ADGRV1, GMFG, DYNLT3, ATXN3, BLNK, CD63, GTPBP2, CRYBB2, CA6, BDNF, CASP9, HAVCR1, GMPR2, ARHGAP45, DCTD, GRHPR, CTSL, CLSPN, DENR, FBLN2, EIF2S2, ATG16L1, CIAPIN1, ARHGEF1, TGFB2, HHEX, ARFIP1, CRKL, GZMA, DFFA, CASC3, YJU2, C1QTNF6, GSR, DTD1, CANT1, CHM, FCGR2B, ANGPTL4, ANGPTL1, TIGIT, GRP, CACYBP, EXOSC10, BGN, CCAR2, TRPV3, HMGCL, DNAJB2, CASP3, BLOC1S3, ASRGL1, CCL5, AKT2, EIF2AK2, CBS, COCH, GIMAP7, GIGYF2, C7, TIMP4, FCN1, CD207, ENO2, CNP, DUSP3, THTPA, CBLIF, ATP6V1F, ARG2, GRAP2, BMAL1, BECN1, GDNF, GGA1, AKT1S1, ATP6V1G1, CIRBP, CD6, CETN2, FGFBP2, ARB2A, BRAP, FOXO3, CD276, CSDE1, HDGFL2, CD40LG, APOB

Column: media-2.pdf-6-HSPA2; media-2.pdf-6-HSPA2_1
Genes (102): PSTPIP2, IL16, SNU13, MAPKAPK2, NIT2, LGALS1, MPHOSPH8, IRAK4, IMPACT, LYZL2, ITM2A, TBL1X, NPPB, MRI1, NFYA, KLK4, KHK, PPP2R5A, PROK1, RLN1, PLEKHO1, MARS1, PNPT1, LDLRAP1, RGS10, SAG, SESTD1, SELP, TCL1A, PSPN, SH3GL3, SH2B3, MTHFD2, LACTB2, RNF43, NAPRT, SNX9, NHLRC3, NUDT16, LAT, NFATC1, NMT1, TACC3, RAD23B, MGLL, SH2D1A, PDIA3, SLA2, SMAD3, SEC31A, OGA, NBN, IGHMBP2, TBCA, TARS1, KLRF1, NAA10, JAM3, INPP5D, SUGP1, OMP, SEMA4D, SERPINB1, IST1, LTBP2, PAXX, STK4, PTPN6, PFKFB2, CRIPTO, RILPL2, SPON1, IFT20, LAT2, IL22, IL15, PARP1, OMG, MILR1, PRKRA, SCPEP1, KRT14, PAFAH2, PPP1R2, JPT2, RPE, PDGFB, IGFBP2, ST13, NFKB1, MITD1, MINK1, MMP3, RBPMS, METAP1, LYN, LIFR, PIGR, PI3, KCTD5, STAT5B, PTPRK

Column: media-2.pdf-7-TDP1
Genes (100): ANXA11, NAP1L4, RNF41, ZBTB16, TADA3, REEP4, PTRHD1, FNTA, RIGI, USP8, UBXN1, TIE1, DNAJB8, SSC4D, CD226, TMCO5A, HIF1A, STAMBP, MPI, SELENOP, GOLGA3, CKB, TP53, SAT2, STK11, USO1, LATS1, PMVK, SUSD1, TXN, BANK1, DXO, LSM8, TNFAIP8, ATP6V1G2, FGF20, EGF, NPPB, TPK1, TARBP2, ERP44, CEACAM16, CRYZL1, SRC, CEACAM18, ZNF75D, EVI5, STAT2, TJAP1, DUOX2, BCHE, SNAP29, UFD1, KLHL41, SPTLC1, MNAT1, NUMB, HNRNPUL1, ARHGAP30, PPM1F, AMFR, CCDC50, YTHDF3, EIF4G3, AP3B1, DCXR, GSTA3, ZP4, TNFRSF13C, TWF2, PRDX5, YWHAQ, THPO, TIPE2, SNX15, HSBP1, KCNH2, TPD52L2, VPS4B, NHERF1, PRKAR2A, CASP7, NFX1, VTI1A, CASP2, CERT1, GALNT7, ITGAM, LEP, ZNRF4, TBCC, PCSK7, IFNL1, MSRA, UBE2B, OTUD6B, CRIM1, S100A4, TNFAIP2, NFE2

Column: media-2.pdf-8-GNPDA1; media-2.pdf-8-GNPDA1_1
Genes (102): HPSE, METAP2, ASS1, PDAP1, RNASE3, IFNLR1, SCLY, MAGED1, ARHGEF10, JCHAIN, PRKAG3, WWP2, TNIP1, APOM, SPINT2, NEK7, HARS1, GSAP, PSIP1, COMT, CDHR5, TANK, DAPK2, CLEC2L, GAPDH, PNLIPRP2, TFF3, ZHX2, COL4A1, SAMD9L, SCP2, CST5, SNRPB2, HCLS1, MAP4K5, ACADSB, SMAD1, NUB1, TSNAX, CHEK2, TALDO1, MDH1, VTA1, FOXO1, FYB1, SNAP23, PDE5A, KYNU, FLI1, DOK2, YARS1, CCER2, MFAP3L, GADD45GIP1, DCTN1, ERBIN, ENO1, GCC1, ANXA4, INPPL1, CMIP, SYAP1, PLXNB2, THOP1, SATB1, XRCC4, IKBKG, HS1BP3, PPCDC, EIF4E, ARL2BP, ENTR1, DOK1, MDK, FKBPL, STXBP1, SERPINB9, SNCA, SDC4, CDC37, KRT19, EIF1AX, ICA1, CSF1, LY6D, PIBF1, LGMN, ATP6V1D, SDK2, IL19, ABRAXAS2, TRIM25, LCAT, TSC22D1, TNPO1, FGF21, APPL2, SPINK1, GLT8D2, HSP90B1, LACRT, ADD1

Column: media-2.pdf-9-NACC1; media-2.pdf-9-NACC1_1
Genes (101): GP6, BCR, GLOD4, S100P, BOLA1, PPP1CC, BNIP2, NTRK2, SRPX, RECK, CHMP6, FN1, MAP2K1, UNG, ADRA2A, CD28, HPCAL1, ACOT13, CD200R1, CRYBB1, TXNDC15, CA13, C1orf116, ASPSCR1, NT5C3A, CC2D1A, IL36R, PPP1R9B, RNF5, MORC3, AHSP, NAA80, CDSN, BAG4, SFRP4, SMNDC1, PRTFDC1, NUDC, CD14, TMED8, WFDC12, NCK2, COL28A1, FAM13A, PLCB2, THBS2, CD274, TINAGL1, NOP56, NARS1, RHOC, VSTM2B, AHSA1, OGT, ITGA2, ARL13B, DIABLO, SRP14, DTYMK, BID, NT5C, ARHGEF12, EBAG9, DLK1, ITPRIP, IL1RAP, KIAA1549L, PDLIM5, TRIM26, MIF, SBSN, ILKAP, LYPD1, TBCB, GPI, CEP164, PITHD1, CPTP, CA14, CTSV, KIT, ANXA3, IL33R, GP1BB, F11, HBEGF, VEGFB, DDX4, PEPD, BRME1, AAMDC, SPINK4, MSR1, NUDT5, CDHR1, GRSF1, DGCR6, OPHN1, ELOB, PTGR1, CRADD

Column: media-2.pdf-10-SART1; media-2.pdf-10-SART1_1
Genes (102): DNAJC9, GATD3, ACYP1, VAV3, TMEM106A, LRP2BP, ATOX1, DYNLT1, GPR158, AREG, APBB1IP, PLA2G4A, ECHS1, SPRY2, BCL2, TRIM5, PMM2, RAB44, LDLR, TIMM8A, SWAP70, RWDD1, APCS, PLAUR, CEACAM5, ST6GAL1, LTBR, DNAJB1, PLIN3, CDC27, BCL2L15, SFTPA2, FHIT, DNAJC21, VWC2L, GPC5, RAB2B, LSM1, ERP29, DSG3, SMAD2, CST6, ESYT2, REG1A, FEN1, NRN1, COL2A1, MAP2K6, RNASEH2A, CXCL5, CLEC1B, NRGN, ADGRG1, HNRNPK, STIP1, FADD, TRDMT1, WFDC1, C9, BIRC2, GBP6, PADI2, TIA1, GADD45B, DNM1, GLO1, FCRL2, MMP1, VASP, TST, C1R, CHI3L1, RAP1A, RASSF2, SCGB2A2, CRELD1, DRG2, DBI, IGF2BP3, BAG6, COMMD1, CACNB3, ARHGAP1, DAG1, BPIFA2, TFPI, USP25, EEF1D, ELAC1, ENO3, RABEP1, TREML2, CD36, PPP1R14A, RELB, REG3A, IRAK1, CSH1, PFDN4, PCBD1, SPP1, SFTPA1

Column: media-2.pdf-11-CDKN1A; media-2.pdf-11-CDKN1A_1
Genes (102): FKBP1B, ERBB2, GIPC3, FAP, DIPK2B, SCRIB, KEL, CD46, ANGPT2, IDS, FTCD, TBR1, TNFRSF6B, MORF4L2, FURIN, IFNGR1, IPCEF1, CEACAM3, REG4, PACS2, MYDGF, KIR3DL2, ADAMTSL2, CTF1, EGFR, TNFSF10, LGALS8, ICOSLG, TYMP, RBPMS2, ENDOU, RABGAP1L, HTRA2, IL5RA, STEAP4, LCN15, GLRX5, CDK1, DRC8, OSBPL2, DCTN2, GFRA1, CHMP1A, UNC79, CEP43, ECM1, SIGLEC1, PAG1, LAMTOR5, KIR3DL1, REG1B, KAZALD1, SHMT1, CCL14, MAMDC2, PXN, SMC3, GCHFR, TIMM10, LARP1, CSPG4, GFER, NENF, GNGT1, ENPP7, NXPH1, ANXA1, ALDH2, NUBP1, ITIH1, TXNRD1, CMC1, F12, TNFSF14, PPM1B, MTSS2, TSPAN1, SERPINF1, KRT8, DSG2, MPIG6B, AXIN1, AHNAK2, CD2, SSNA1, GBP1, IL4R, CSNK2A1, RAB10, GGCT, CD84, KLRK1, TTN, PAGR1, IL20, ITGB1BP2, FAM171B, HDAC8, TAB2, NT5C1A, CA12, CYB5R2

Column: media-2.pdf-12-LRCH4; media-2.pdf-12-LRCH4_1
Genes (102): PALM3, ANGPTL7, FCER2, CBLN4, EIF4G1, IVD, NAGPA, GFOD2, MED18, EZR, COL4A4, PFDN2, YES1, ABO, RAB11FIP3, ANXA2, CDKL5, PAFAH1B3, NFKB2, PIKFYVE, GALNT5, EIF4B, PYY, PTPN9, AP1G2, GYS1, NME1, PLAT, CD5L, DARS1, CNST, OTUD7B, ENSA, SERPINF2, ITGBL1, VEGFA, CACNA1H, ITPR1, VAMP8, WASF1, PVR, LRFN2, SERPINB6, PHACTR2, CARHSP1, TMSB10, C6orf58, BCL2L1, DPP4, SDCCAG8, SH3BP1, CNPY4, PVALB, VSTM2L, AHCY, DHRS4L2, USP28, PRKD2, GPD1, GSTM4, BCAT2, NID2, ZFYVE19, RILP, RAB33A, XIAP, DPY30, SULT1A1, DAPP1, ING1, COQ7, CLEC4C, GPR15LG, ACSL1, MYO6, SIGLEC5, RTN4R, TFF1, LIPF, EP300, SPART, CD22, CBLN1, GOPC, ATXN10, BABAM1, EHD3, REN, MEGF9, LAIR2, DECR1, DCUN1D1, MRPL24, PARK7, DBNL, AARSD1, VPS28, WASHC3, NUDT10, TXLNA, ADA2, LAMA4

Column: media-2.pdf-13-ACRBP; media-2.pdf-13-ACRBP_1
Genes (101): PINLYP, TNFRSF10A, UBE2L6, THAP12, AIF1L, ABL1, CDH23, CNTF, INHBC, BPIFB2, APEX1, ADAMTS16, ABHD14B, CCL2, HDDC2, ARSB, ADIPOQ, LPP, HK2, IL18RAP, KIFBP, LYAR, FIS1, PRKG1, CD2AP, RABEPK, CDKN2D, ERMAP, CALCOCO1, NOS1, PTPRN2, ARTN, PNMA1, S100A14, C2CD2L, TPM3, CASP8, MSTN, MECR, DDX25, GIT1, CXCL8, SNX2, CDA, SRPK2, JMJD1C, GSN, GNE, SEZ6, IMPA1, EDAR, HTR1B, OXCT1, GALNT10, TCL1B, RPGR, FGR, APOE, LYPLA2, SORBS1, IL3RA, RBM17, IL17RB, SCN3B, TRAF2, BTD, VAMP5, INPP1, MTIF3, HS3ST3B1, HRAS, SPRING1, CDH4, FASLG, C2orf69, RGL2, TIMP1, MCTS1, PRUNE2, BRSK2, ADAMTSL5, CCL27, LRPAP1, CWC15, PPIB, SIT1, HGS, RNASE6, RTBDN, SCN4B, PPP1R12A, PFDN6, FCRL1, FGF2, NDUFS6, MTUS1, CKAP4, TTR, FH, PDZD2, STAM

Column: media-2.pdf-14-ITIH5
Genes (100): COL15A1, FGF23, SCGB1A1, NEDD9, LMOD1, MPRIP, CLSTN1, LYSMD3, LAP3, LRIG3, GFRA2, PECR, CLIP2, FCAR, L3HYPDH, F10, TGFB1, CNTN2, MICALL2, IFNGR2, SAP18, ALDH5A1, TTF2, EDA2R, MAX, VPS53, YOD1, ADAMTS8, DAND5, NCAM1, STK24, SUSD2, ITGB1BP1, MYOM3, VWC2, UBE2Z, PON3, CDC26, DNAJC6, GZMB, VCAN, MN1, SOWAHA, F2, REPS1, NDST1, AKT3, SPINK6, MAN2B2, TXNL1, MKI67, LRG1, FKBP5, SERPINA4, LRTM2, ANGPTL2, TXNDC9, RRM2, PROC, CA4, MESD, TREH, ACP6, PCDH7, LONP1, PDLIM7, FKBP14, GP1BA, PTP4A3, CHP1, TFAP2A, ACY3, RRM2B, EPO, VNN1, MXRA8, CDH3, SLAMF6, CHRDL2, AKR1B1, UROS, ECSCR, MTHFSD, PEBP1, NEXN, TPSAB1, PSME1, P4HB, NGRN, RALY, SEPTIN9, LECT2, TERF1, CD164, KRT17, DBN1, MVK, TREM2, ITGA11, MYL3

Column: media-2.pdf-16-ENPEP; media-2.pdf-16-ENPEP_1
Genes (102): CEND1, DNMBP, CDHR2, ITIH4, CXCL1, DDI2, IGSF9, CDH1, PLIN1, CTSE, GPNMB, AMOTL2, CCL17, OSTN, CEMIP2, MED21, RNF168, ESM1, MYH7B, NUCB2, TCTN3, MAMDC4, SH3GLB2, CTSD, LBR, IGDCC3, PNLIP, MYCBP2, LRTM1, PLXNA4, AGR2, ADAM22, CHAD, SCIN, GCG, TNFSF12, ACY1, LPL, TIGAR, PDCD5, APRT, CLSTN3, ACP5, CAMLG, CLEC5A, CDCP1, TPR, CHCHD10, ACE, CCN4, LRRC37A2, BMP10, CD164L2, ZCCHC8, PLTP, PRSS53, LTA, CRHR1, DNAJA2, KDR, INPP5J, CASP4, CYB5A, ARHGAP5, IL1R1, AKR7L, CHAC2, SERPINB5, SEPTIN3, UPK3A, ZP3, HMOX2, IL2RA, MANF, CXCL10, CEACAM6, DKK4, AP2B1, CCT5, CIMIP4, DUT, SIL1, KLKB1, FHIP2A, CALY, PDCD1LG2, FARSA, WFDC2, PCYT2, DHPS, NECTIN4, GFRA3, ELN, CCDC134, SLC4A1, SMPDL3A, CAMSAP1, PLG, FSHB, SAT1, HEXIM1, SMPD1

Column: media-2.pdf-17-CLASP1
Genes (101): GALNT3, KIAA1549, FABP4, SUMF2, CD69, IDUA, NFU1, ITGAV, TRIM24, IFNAR1, BCAM, OMD, GKN1, RARRES1, PGLYRP2, ANK2, MAPRE3, MANEAL, STX5, AFAP1, TPSD1, FCN2, CTSB, LHPP, SOD2, NXPH3, KCNIP4, ST3GAL1, IL10RA, CD248, CST1, FGF3, APOL1, LSP1, LGALS4, SHPK, ACAA1, ARHGEF5, PHOSPHO1, S100A13, ELOA, KIAA2013, MUC2, CXCL14, ESAM, CASP10, LCN2, IFNL2, TOMM20, ITPA, SLITRK2, ARHGAP25, CDC42BPB, DKKL1, CD72, PTPRF, CEP20, SIRPA, KAZN, UXS1, SKAP1, DLL4, CLEC3B, THRAP3, CD99, SIRT2, PSMG3, ST8SIA1, CA7, ATXN2L, RNASE4, FUOM, ADM, MMP12, PALLD, NSFL1C, RSPO3, C1QA, CD8A, IL24, GNAS, RIDA, KIR2DL3, CPB1, CRIP2, LRRC59, NMI, PYDC1, MMP10, CPA2, CYTH3, PRKAB1, LAMP2, RANBP2, TEF, SCARB2, SLAMF8, UPK3BL1, GGT5, ALMS1, CCL25

Column: media-2.pdf-18-VASN
Genes (100): PRKCQ, DIPK1C, NFAT5, S100A3, CD160, DMD, GRK5, AIDA, CNTN5, TMOD4, FKBP4, SHBG, MTSS1, DNPH1, GABARAPL1, IL13RA2, IFIT1, TPMT, EPHX2, CORO6, CLEC1A, PRAP1, DPP6, CGREF1, FGFBP1, CD209, GH1, B4GALT1, CCL15, PRR4, UROD, BMPER, STX1B, GDF2, HMCN2, CLTA, TP53I3, SLAMF7, SOST, CLEC10A, FGF19, CPAP, IL7, ARMCX2, HEPACAM2, DOC2B, PIK3AP1, AFP, MCEMP1, SLC28A1, C19orf12, MAG, CD200, ALPP, VIT, RBP1, VPS37A, PCDH1, CD33, NPHS2, ARNT, CD59, ADGRF5, CAMKK1, FDX1, CNTN1, NOTCH3, HIP1, IL32, TXNDC5, GCNT1, FOXJ3, TNFRSF17, RET, KIAA0319, SEZ6L2, MNDA, GSTT2B, PTPRR, NCS1, SIAE, HDAC9, PDGFRB, SHC1, NECTIN1, NDUFB7, UBQLN3, LPCAT2, ICAM4, PROCR, NRTN, HADH, MAP1LC3B2, CFI, EIF4EBP1, TNFSF13B, TRIM40, FABP9, CRISP2, PXDNL

Column: media-2.pdf-19-PRKAR1A
Genes (101): SERPINA7, TGFA, VSIG10L, LTBP3, BNIP3L, CSF2RA, TJP3, DKK3, CA1, TAX1BP1, AGER, ASAH1, IL13RA1, GC, TLR4, TRIM58, PTPRH, TNFSF11, MMP9, GABRA4, PGLYRP1, SLC39A14, CPVL, COL24A1, IL22RA1, ISM2, MFAP4, RALB, SCARF2, TOR1AIP1, PPIF, RCOR1, ITIH3, QDPR, S100A11, SIRT5, KIF20B, PCNA, C1QTNF9, C1orf56, HLA-E, KIR2DS4, SIGLEC15, IL17F, NADK, SPTBN2, ODAM, CHGB, VAT1, NELL1, NPHS1, FXYD5, AXL, DSCAM, BAG3, PPM1A, B3GNT7, MAPT, CFP, MYOC, MZT1, C1S, TP53INP1, EGFL7, WASL, FSTL3, CSF2, IL17RA, ITGA6, PHLDB1, TNFRSF13B, PDIA5, CDH5, BACH1, SOX2, HNMT, METAP1D, ITGB7, PDGFRA, CRACR2A, SSB, EPHA2, ALDH1A1, LILRA2, SLITRK6, EPHA1, SIRPB1, CD70, CABP2, RBP5, CCL16, ERC2, ADGRB3, NEDD4L, SCARF1, PCDH12, CNPY2, CA11, FGF16, ATP1B3, RIPK4

Column: media-2.pdf-20-FGFBP3; media-2.pdf-20-FGFBP3_1
Genes (101): TPPP2, ATG4A, LEFTY2, EPN1, MMP7, AIFM1, KRT6C, CRTAP, GIMAP8, CXCL11, CEP85, PPP1R14D, PRSS2, IL12B, MASP1, IL4, LILRB4, LEPR, PTGDS, ITGA5, PPIE, MAP2, PTPN1, RGS8, MRPL46, CLU, ENOX2, NT5E, ATP5IF1, UGDH, KLK3, CLIC5, FCRL5, SPINK8, NEB, EGFLAM, GGACT, CD86, HBZ, DPT, CD38, EIF5, FGF6, CYTL1, TPSG1, CX3CL1, MTR, SORD, ASAH2, DDC, FGF5, SAA4, GLRX, TGFBR2, ROBO2, PDXDC1, CNGB3, SERPINA3, PBLD, CD300A, DEFB118, IRAG2, RBM19, CLEC4G, CDH22, EFNA4, SOX9, GAD2, PCDH17, CFH, MATN2, LAMP3, GRN, CST3, PTN, SEPTIN7, AZI2, SNAPIN, IL3, WARS1, FNDC1, NDUFA5, SIGLEC7, PSCA, SCAMP3, CD1C, PAPPA, SAXO6, MTDH, C1QL2, DDX53, RUVBL1, NBL1, RICTOR, ITGB1, LYPD8, PALM, CRISP3, STAB2, TIMP3, TMPRSS11B

Column: media-2.pdf-22-CCL23; media-2.pdf-22-CCL23_1
Genes (101): VSIG10, GSTP1, TEK, CD300E, BAMBI, AMY2B, CD5, PNMA2, CRELD2, SPON2, PRDX2, CRTAC1, CDON, F7, ENTPD6, CD93, LILRB5, CUZD1, STX7, CLUL1, FCRLB, SKIC2, VCAM1, MAD1L1, PTTG1, IQGAP2, IL5, DDX39A, CFD, SNAP25, GABARAP, LAMP1, SLC12A2, COL9A1, CCL7, FCRL6, BGLAP, SGSH, VNN2, SCN2B, BRD3, FGF7, SERPINH1, HAO1, TMEM25, ZBTB17, MAVS, ENPP5, CLPP, AK1, SYNGAP1, PPP3R1, SCARB1, SEMA3F, PRG2, FUT1, PDIA4, CTSS, SSC5D, GAST, PRTN3, SLURP1, TPRKB, HYAL1, IGFL4, CFB, PREB, IL20RA, PLAU, MST1, BCL2L11, GH2, CXCL12, SMAD5, TMEM132A, FLT4, NLGN2, EIF2AK3, HSD11B1, IL1RN, DLL1, ANKRA2, HSPB1, CSF1R, PSMD1, TNFRSF19, PDIA2, CDH2, PTS, M6PR, OXT, S100A12, IL36A, DGKZ, MDGA1, ADAMTSL4, IL11, MAP3K5, EPPK1, CDH17, TBC1D5

Column: media-2.pdf-23-ENG
Genes (100): BRK1, THY1, TGM2, LETM1, GPA33, CCN1, ULBP2, H2AP, TNC, SLC44A4, TGFBI, SIGLEC10, GRPEL1, HIP1R, ART5, XCL1, MRPS16, LHB, IGLON5, INSL5, RYR1, SEPTIN8, CXADR, NECTIN2, EDNRB, FCGR3B, CACNA1C, L1CAM, PSAPL1, CENPF, DDR1, IL17A, FABP3, TMPRSS5, FUCA1, CST7, FAM3D, OSMR, IFI30, COX6B1, CRH, CPA4, AMN, JAM2, MRPL52, TPT1, SIGLEC6, STX16, PRSS22, ABCA2, TNFRSF4, COX5B, HSD17B14, ADGRG2, BCAT1, ACTA2, FRZB, TXK, SHD, ARSA, FLT1, TDRKH, GUSB, UBAC1, COL3A1, PI16, TOP1, TF, YAP1, GRIK2, IL31RA, XG, ZNRD2, KLRC1, ACRV1, ADAM9, DNM3, IMMT, TNFRSF1B, ITGB2, SLIT2, BLOC1S2, PSMA1, RNASE10, CES2, IGSF8, ASGR1, MYL11, LRP2, BST1, GTF2IRD1, ECHDC3, KLB, PALM2AKAP2, F3, SPINK5, IGFBP7, RASGRF1, SCARA5, SCRN1

Column: media-2.pdf-24-KITLG; media-2.pdf-24-KITLG_1
Genes (102): EPHA4, RSPO1, PGLYRP4, FES, GAL, EPB41L5, SERPINB8, PPL, CDC25A, CCL24, IFNW1, PRR5, IL13, IL20RB, RNF4, CALB2, NUDT2, CILP, HDGF, NUDT15, CTSC, PECAM1, ACHE, ZPR1, FXN, MAP1LC3A, RNF31, ICAM1, ADGRD1, ELAVL4, NGF, IL1A, FBP1, TRIAP1, ANPEP, REXO2, HLA-A, CASQ2, AMBN, COL5A1, ICAM5, LGALS3, SLC13A1, NELL2, S100G, ACADM, ADA, SCG2, MMUT, MYL4, GAS2, TUBB3, ROR1, APOF, ENOPH1, DSG4, NCAN, PMS1, TPBGL, TSPYL1, TNNI3, SNED1, PTPRS, CTRC, TNFRSF8, SNCG, SPRR3, TSPAN15, CLEC4D, CNTN3, CCNE1, LILRA4, HAVCR2, TNF, CXCL17, NPR1, CDH15, FOLR3, PRTG, SPRED2, PTPRC, OGN, MB, CCL19, DPP7, GLI2, PKLR, CPA1, FLT3LG, CCL21, PILRB, LMOD2, SFRP1, NAMPT, C3, FGF12, PPT1, RGMB, NOTCH2, SLAMF1, LAMA1, NRCAM

Column: media-2.pdf-25-CA9
Genes (101): MBL2, MMP15, CALB1, SLMAP, MRPL58, LBP, MRC1, CELSR2, OPTC, CPOX, SOD3, EPGN, RETN, CXCL9, PRDX6, LRIG1, DCTN6, POMC, PPY, SH3BGRL2, SLC16A1, AKR1B10, LCP1, TLR1, LY96, NEO1, CGA, TNN, PLA2G2A, RCC1, TAP1, CCL26, F9, NAAA, LY9, MCFD2, ATP1B4, ENTPD5, RBFOX3, SUMF1, EVPL, LGALS3BP, CORO1A, C1QBP, LRP1, RRP15, ECI2, CBX2, NRP1, LXN, CFHR4, MATN3, C1RL, CEP350, TNFRSF10B, PCDH9, BEX3, UHRF2, CD80, GLB1, WNT9A, RPA2, C5, PGR, TYRO3, PRG3, CLSTN2, ASGR2, EPS8L2, ADAM8, PRSS8, UMOD, POSTN, UPB1, MMP13, GAS6, PRDX3, DEFB116, PKN3, PTH, ANXA5, NCF2, NCAM2, CD109, STX4, SELL, GHRL, GPR101, ITGB5, ACVRL1, CD163, GBP2, VTCN1, OCLN, SUSD5, CLPS, KDM3A, JUN, LPA, SIGLEC8, PLXDC2

Column: media-2.pdf-26-TYRP1; media-2.pdf-26-TYRP1_1
Genes (102): HMGCS1, IFNG, SEMA3G, INHBB, COL1A1, CD27, NME3, EFNB2, CREG1, CLNS1A, ERCC1, IL21R, IL33, ACE2, ECE1, ACOX1, CPLX2, MAEA, CCL20, CTHRC1, MEGF11, CTRL, CDNF, ESR1, COL6A3, CEACAM8, CSF3, TMED10, ENPP6, ALPI, COL9A2, CNTNAP2, FMR1, OBP2B, ITGAX, TNR, NOMO1, FRMD4B, SSBP1, MZB1, GCLM, IGFBP6, MET, SIGLEC9, PSMG4, AMPD3, SMPDL3B, SEMA6C, CTSF, AMOT, CELA3A, IL6, CPPED1, PTPRB, DCDC2C, SUSD4, GPC1, HSPB6, TP53BP1, LILRB2, TNXB, MEGF10, EFNA1, TNFRSF10C, CAT, BTC, COMMD9, MRPL28, GPIHBP1, PCDHB15, DLGAP5, CHL1, DENND2B, NCR3LG1, ROBO1, NMNAT1, KLK13, MEP1B, RBP7, CA3, SERPINA12, TLR2, OTOA, CXCL16, MANSC4, IL18R1, FLRT2, LELP1, SPARCL1, NOS2, LEO1, RPS10, PILRA, CXCL3, IL12RB2, SHH, ISM1, C9orf40, EDN1, LAIR1, APOBR, LY75

Column: media-2.pdf-27-IGF2R; media-2.pdf-27-IGF2R_1
Genes (102): MYBPC1, RTKN2, DPEP2, ATP5PO, SELPLG, GFRAL, ADAMTS1, CD300LF, PRRT3, SCN2A, TPPP3, KRT18, MYO9B, IGDCC4, DCUN1D2, NDRG1, MFAP3, CCND2, SHISA5, NID1, GZMH, TRIM21, DNPEP, S100A16, ACTN4, FAM20A, IGF1R, CHGA, SERPINA1, C1QTNF5, STX8, CAPG, PNLIPRP1, GOT1, ICAM2, LIF, EDIL3, PDE4D, ALCAM, HAGH, CAPN3, PADI4, BAX, DPP10, PSAP, NOTCH1, PTGES2, CD48, TOP1MT, PKD2, AMDHD2, PSMD9, CACNB1, NPTX1, PGM2, MUC16, LRP11, IMPG1, PSMC3, CD7, SERPINA6, CEP170, CRLF1, SPINT3, ENTPD2, TNFSF13, HLA-DRA, PDP1, PRL, IDI2, LTA4H, MPO, BTN1A1, SPRR1B, PRELP, SCG3, SETMAR, B3GAT3, TSPAN8, MELTF, SCGB3A1, HEG1, MCEE, DNAJA4, HTR1A, SLITRK1, CA8, MUCL3, NCR1, CDC123, FSTL1, RAB39B, FAM3B, UNC5D, SERPINC1, DNER, CHRM1, ATF2, CEP152, KLK6, CLEC12A, AGRP

Column: media-2.pdf-28-PCSK9; media-2.pdf-28-PCSK9_1
Genes (102): HSD17B3, ICAM3, GPR37, TARM1, RBKS, TBC1D17, SDC1, SIRT1, CA2, KLK8, GOLM2, GUK1, PLCB1, VSIG4, IL6R, TIMD4, MYH4, KCNC4, PRDX1, RP2, TNFRSF21, TRAF3IP2, TSC1, IDO1, AOC3, PAIP2B, ERN1, PTEN, STOML2, CPE, APLP1, CA5A, HMOX1, C1QTNF1, CLEC11A, IL25, OLFM4, DDT, MLN, ATP6AP2, NECAP2, TMED4, MSLN, VMO1, OSCAR, EFEMP1, C4BPB, PLB1, GNLY, BSG, STX6, VWA1, CRX, SERPINI2, EFHD1, IGFBP4, CD244, MYL6B, SMTN, GUCA2A, TET2, CLEC4A, BTN2A1, EXTL1, CCL4, CD82, KLK10, VEGFD, COPE, MOG, DNLZ, LPO, IL12RB1, MYBPC2, TMPRSS11D, FUT8, INSL4, LUZP2, SMARCA2, BTN3A2, ITGAL, ANGPTL3, ERBB4, EDDM3B, AGBL2, PTPRZ1, KLK1, BLVRB, SLC34A3, CLEC4M, CLINT1, FZD10, FGA, REST, CNTN4, RNF149, BIN2, SDHB, ALDH3A1, CCL22, HS6ST2, THBD

Column: media-2.pdf-29-MYOM2; media-2.pdf-29-MYOM2_1
Genes (102): VSNL1, FZD8, KLK15, BLMH, PDZK1, FCER1A, TSPAN7, TAFA5, WFIKKN1, HYOU1, WFIKKN2, PGF, PBK, HNF1A, MFGE8, TNFRSF9, ERVV-1, HBQ1, STC2, ANG, GJA8, CCL28, PTH1R, DDA1, IL1B, FAM3C, RAC3, CRHBP, PRCP, GUCY2C, PRND, SERPINA9, CPB2, CD83, FOLH1, RAB6B, FST, CTSH, CSRP3, GAGE2A, DOCK9, OSM, NTF4, PLXDC1, CHIT1, CDH6, NTF3, FOLR1, ATRN, SCGB3A2, FMNL1, RELT, WASF3, ARG1, OLR1, NLGN1, TSHB, SLC27A4, MLLT1, MARCO, CSTB, CSPG5, PTK7, SCRG1, WAS, BHLHE40, ADAM23, TGOLN2, CLEC6A, RNASET2, DHODH, GM2A, QPCT, BHMT2, CEBPA, IGSF3, NCLN, IL2RB, FETUB, MME, FGFR2, IL7R, DDAH1, IGFBP1, MTPN, NRP2, CFC1, ATRAID, CSNK1D, PBXIP1, CCL11, DMP1, NOS3, SFTPD, GRIN2B, YY1, CSF2RB, MAPK9, ACTN2, TNFRSF14, PODXL2, CTLA4

Column: media-2.pdf-30-SEZ6L; media-2.pdf-30-SEZ6L_1
Genes (101): CEACAM19, IL9, HSPG2, CRYGD, ADAM12, SPOCK1, USP47, MAGEA3, ROBO4, NUP50, CEP112, CIT, EIF5A, IL36G, KIRREL2, IL10, PDE1C, ORM1, NPDC1, CD177, AKR1C4, TPP1, DTX2, CCN5, CD79B, SMPD3, NXPE4, APOH, TRAF3, CD3G, DCBLD2, LILRA6, INSL3, SPINK2, KIF22, CREB3, ADAMTS13, IL2RG, DUSP29, FGF9, FAS, XPNPEP2, CD58, ARAF, PLA2G15, CADPS, HRC, CLC, BOC, ADGRE5, GHRHR, MMP8, CALCA, CTSZ, PKD1, KLK7, ATP1B2, ADGRE2, IZUMO1, BAIAP2, CRNN, CFHR5, CREBZF, QSOX1, MCAM, CLEC7A, POLR2F, ADAMTS15, TCN1, GAD1, PAM, SCT, GIPR, ASPN, RGMA, EVI2B, LMNB1, MAN1A2, LRRC25, MFAP5, IL18, ENAH, BST2, C2, TLR3, NFIC, THBS4, FLT3, EPCAM, CLMP, NPL, ATP1B1, VWA5A, SF3B4, INSR, LMNB2, SORCS2, PAEP, ZNF174, LYVE1, CPXM2

Column: media-2.pdf-31-SLC51B; media-2.pdf-31-SLC51B_1
Genes (101): ART3, CEACAM1, FOLR2, GP2, KIR2DL2, NPC2, B4GAT1, APOA4, IKZF2, HGF, TNFRSF11A, TFPI2, GIP, KLK14, SMOC1, NMRK2, IL15RA, PDCL2, DNAJA1, FOS, MYOM1, TG, SLIRP, PMCH, DYNC1H1, AZU1, KLRD1, FRMD7, CTBS, KLRB1, SYT1, NPPC, GATA3, LILRB1, TAGLN3, SERPING1, WDR46, VSIG2, FGFR4, EPHB6, SERPIND1, CCL18, HMMR, ATF4, AMBP, PZP, NAGA, CD300LG, CXCL13, PDCD6, CPM, MORF4L1, ITGB6, AGRN, TP73, ENPP2, NGFR, VSTM1, CD4, AMIGO2, AGR3, CCL3, CCDC28A, CD101, CR1, SEMA7A, SPESP1, COPB2, LRRC38, PODXL, MAPK13, CELA2A, GBP4, C8B, PLA2G1B, BSND, EPHA10, HEBP1, DCLRE1C, ANXA10, B2M, PPP1R12B, DCTPP1, CD40, LTO1, MANSC1, BRDT, HMBS, TDO2, CR2, KHDC3L, BATF, NINJ1, BTLA, PTPRM, A1BG, IL17D, CCDC80, KLF4, CD99L2, NFATC3

Column: media-2.pdf-32-CTSO; media-2.pdf-32-CTSO_1
Genes (37): ISLR2, CAPS, HSDL2, MIA, CD34, SELE, CRTAM, NPTN, APOD, REG3G, HS6ST1, CTNNA1, COL18A1, MORN4, GIPC2, SMOC2, COLEC12, SCN3A, LAMB1, CALCB, FABP6, PDCD1, PCARE, CD3E, ACP1, PLA2G7, TK1, CYP24A1, POF1B, FOSB, SEL1L, TIMP2, PRSS27, PSME2, DCC, CD302, CLEC14A

Column: media-2.pdf-33-Assay_Target; media-2.pdf-33-Gene_symbol
Genes (104): NEFL, CBS, CEP290, DGKA, RPL14, RFC4, AK2, ARHGAP45, CIRBP, AP3S2, SNX5, APP, OPLAH, LYPD3, DKK1, AHNAK, CD276, MOCS2, VGF, NPTXR, DCTD, SNX18, CDAN1, MGMT, CLGN, CNP, LZTFL1, ATXN3, ARG2, FGD3, ASRGL1, SERPINE1, CPXM1, TREML1, GID8, ANGPTL4, KYAT1, APOE, AHSG, CRYBB2, CANT1, NIT1, ARFIP1, DCXR, CKB, SERPINI1, CNDP1, CXCL6, FGL1, TRPV3, DDX1, ADH1B, GHR, SLC39A5, CIAPIN1, GLYR1, PTX3, CGN, VCPKMT, RAB37, ATP6V1G1, HPGDS, DFFA, CETN3, TIGIT, BRAP, SSH3, GET3, GFAP, ADH4, GART, SERPINA11, ERI1, AKAP12, GP5, C1QTNF6, CCN2, PER3, PSG1, ATP6V1F, KCTD5, DENR, CHLSN, VEGFC, IFIT3, CHM, BRD1, MYL1, ZNF830, AKT2, AKT1S1, CTSL, LRRN1, CRYM, CDK5RAP3, DNAJB14, ARHGEF1, ANGPT1, NPTX2, PCBP2, BECN1, CETN2, BCAN, BMAL1

Column: media-2.pdf-34-DNAJB2; media-2.pdf-34-DNAJB2_1
Genes (104): GALNT2, GSTA1, TCL1A, PPBP, RGCC, IL15, RAD51, NFYA, GMPR2, SPARC, KHK, STK4, SERPINA5, NAA10, NMT1, PDGFC, SEC31A, NPPB, RAPGEF2, HSPA2, GRHPR, LIFR, HMGCL, MITD1, IL16, SH2B3, TBCA, NFATC1, HAVCR1, GDF15, GMFG, GORASP2, SAG, KIRREL1, GGA1, LAT, PENK, HGFAC, PSPN, JAM3, SUGP1, PQBP1, PRKRA, NRXN3, NFKBIE, NFX1, MRI1, PHYKPL, PROK1, PLPBP, GRAP2, PFKFB2, ITGAM, PSRC1, EDF1, PDGFA, FUS, GNPDA2, PHLDB2, ENO2, IST1, KLK4, MNAT1, METAP1, PI3, IMPACT, MPHOSPH8, PARD3, PF4, PTPRK, GIMAP7, SH2D1A, MAPKAPK2, NFKB1, INPP5D, NUDT16, DNAJB6, TACSTD2, IGFBPL1, MSMB, ST13, IL22, IGFBP2, EREG, GLA, RLN1, PAFAH2, RBM25, SCPEP1, SMS, NHLRC3, HHEX, SPON1, SERPINE2, RRAS, PNPT1, LTBP2, DTD1, SAFB2, JPT2, PAXX, EIF2AK2, HDGFL2, OGA

Column: media-2.pdf-35-TGFB2; media-2.pdf-35-TGFB2_1
Genes (105): DYNLT3, CASC3, ARB2A, CA6, ADGRV1, CD40LG, EXOSC10, ACADSB, DAPK2, KLHL41, GSR, IGHMBP2, ANGPTL1, IFT20, TIMP4, TNFAIP2, VPS4B, CCAR2, MARS1, TIE1, GSTA3, LYZL2, FBLN2, IRAK4, CRKL, AP3B1, BLOC1S3, MTHFD2, S100A4, ASS1, SH3GL3, DUSP3, FOXO3, GOLGA3, C7, TNFRSF13C, GIGYF2, CBLIF, CACYBP, KYNU, TMCO5A, ATG16L1, CASP3, EVI5, IKBKG, COCH, BGN, CCL13, HNRNPUL1, BLNK, CRYZL1, LACTB2, SERPINB1, ZBTB16, TIPE2, RIGI, LDLRAP1, GZMA, CCL5, CASP9, GDNF, TPK1, ARID3A, NIT2, ZNRF4, YJU2, CST5, THTPA, FCGR2B, DXO, NBN, THOP1, NAP1L4, OMG, GTPBP2, SAT2, CLSPN, TPD52L2, MSRA, PTPN6, NFE2, ADD1, DAAM1, MINK1, PCSK7, YTHDF3, VIPR1, AMFR, MGLL, ATP6V1G2, SEMA4D, YWHAQ, TP53, LGALS1, PARP1, GNPDA1, ITM2A, EIF2S2, UBE2B, CD63, USO1, DLG4, BANK1, KRT14, UBXN1

Column: media-2.pdf-36-NUMB; media-2.pdf-36-NUMB_1
Genes (106): LATS1, TANK, RPE, CEACAM16, PPP1R2, INPPL1, RNF43, PPCDC, SMNDC1, PPM1F, SLA2, DUOX2, TARS1, FGFBP2, SPTLC1, FKBPL, MPI, HIF1A, PTRHD1, SRC, STAMBP, NUB1, PRDX5, SPINK1, TBL1X, CRIPTO, ERP44, APOB, SESTD1, PRKAR2A, THPO, TDP1, SSC4D, TADA3, LAT2, RNASE3, SNU13, LYN, PDE5A, BAG4, FAM13A, MILR1, TJAP1, TXN, BDNF, SCLY, USP8, IL33R, TSNAX, SNX9, ASPSCR1, RNF41, PDGFB, FNTA, CDC37, TARBP2, CASP7, TRIM25, SNAP29, RBPMS, TRIM26, UFD1, TNIP1, STAT2, ENTR1, DOK1, TNFAIP8, MMP3, CCER2, PLEKHO1, RAD23B, GALNT7, BCL7B, STAT5B, TACC3, GRP, WWP2, RGS10, TALDO1, OMP, NAPRT, METAP2, YARS1, SPINK4, CD6, ANXA11, TFF3, PPP2R5A, VTI1A, CERT1, SUSD1, RILPL2, NHERF1, SFRP4, CSDE1, SNX15, STK11, PSTPIP2, GAPDH, TBCC, ICA1, EIF4G3, OTUD6B, SERPINB9, SMAD3, IFNLR1

Column: media-2.pdf-37-CD226; media-2.pdf-37-CD226_1
Genes (106): PDIA3, HSP90B1, PLCB2, LY6D, SNRPB2, PIBF1, FN1, PMVK, ERBIN, CASP2, DIABLO, GLOD4, SDK2, CC2D1A, ARHGAP30, AREG, RNF5, SNCA, CRIM1, FYB1, SRP14, CCDC50, ARHGEF12, ITPRIP, STXBP1, IFNL1, DLK1, KRT19, PCBD1, PSIP1, FGF20, COMT, FOXO1, COL28A1, LCAT, SAMD9L, BOLA1, NT5C3A, CEACAM5, VTA1, DNAJB8, PDLIM5, APBB1IP, LYPD1, LSM8, NUDT5, KCNH2, HPSE, SNAP23, EGF, REEP4, MDH1, EIF4E, ANXA3, DOK2, TBCB, MAP4K5, HARS1, ANXA4, HS1BP3, CD14, DYNLT1, SMAD1, MIF, DTYMK, RABEP1, HSBP1, REG3A, HCLS1, GPI, BPIFB2, PTGR1, PIGR, ZHX2, PDAP1, SELP, APPL2, NAA80, CST6, GCC1, SCP2, ACOT13, SYAP1, LEP, ENO1, CMIP, ABRAXAS2, COL4A1, NARS1, TWF2, ZNF75D, PNLIPRP2, ARHGEF10, SELENOP, AHSP, GADD45GIP1, IL36R, CD207, DCTN1, S100P, NEK7, GBP1, KLRF1, SRPX, ILKAP, ARL2BP

Column: media-2.pdf-38-TSC22D1; media-2.pdf-38-TSC22D1_1
Genes (106): CRADD, C1orf116, FEN1, DGCR6, WFDC12, CHMP6, GADD45B, EEF1D, CDHR1, FURIN, VEGFB, NCK2, DNM1, PPP1R14A, DDX4, MAP2K1, CA13, FLI1, TIMM8A, PPP1CC, ELOB, TXNDC15, TREML2, SERPINF1, CSF1, REG4, TMED8, JCHAIN, PITHD1, DNAJC9, TNPO1, ARL13B, NACC1, BAG6, SHMT1, LACRT, BCL2, NTRK2, RAP1A, NT5C, ATOX1, F11, ELAC1, MFAP3L, SATB1, PLAUR, GCHFR, RWDD1, TRIM5, COMMD1, EIF1AX, SWAP70, CD36, GPC5, CEACAM18, LGMN, TNFSF10, ZP4, PXN, CHEK2, GRSF1, TINAGL1, GP6, IL19, USP25, DNAJB1, CLEC2L, AAMDC, ACYP1, EBAG9, ANXA1, HPCAL1, PLAT, OPHN1, HNRNPK, FTCD, PYY, BCHE, ENO3, PLXNB2, CA12, TXNRD1, ATP6V1D, XRCC4, STIP1, CRYBB1, CDSN, SART1, CPTP, BID, BCR, MAP2K6, RHOC, CLEC1B, PRTFDC1, ECHS1, GLT8D2, IRAK1, GATD3, GLO1, PEPD, PPP1R9B, PLIN3, BNIP2, FGF21, AHSA1

Column: media-2.pdf-39-NUDC; media-2.pdf-39-NUDC_1
Genes (105): TRAF2, GLRX5, KLRK1, BPIFA2, RAB10, CARHSP1, NRGN, RABEPK, VASP, CYB5R2, PLA2G4A, C2orf69, PFDN2, APOM, CDA, NRN1, KIT, EZR, AXIN1, WASHC3, RAB44, ING1, PVR, CACNB3, CD28, SPART, SBSN, ICOSLG, MAGED1, COQ7, PMM2, DBI, DSG3, KIAA1549L, TNFRSF10A, CEP164, FAP, NFKB2, DARS1, GFER, RECK, TNFRSF6B, CRELD1, MPIG6B, NOP56, CTSV, TPSAB1, SCGB2A2, IDS, STEAP4, ERP29, ITGA2, CHMP1A, SPINT2, LAIR2, UNG, HTRA2, GGCT, TYMP, TST, NAGPA, IPCEF1, FADD, DAG1, LCN15, CNST, PIKFYVE, VAV3, KEL, PADI2, LARP1, RAB2B, VSTM2B, ANGPT2, RASSF2, GSAP, ERBB2, DIPK2B, IGF2BP3, CACNA1H, LSM1, MORC3, MTSS2, ZFYVE19, SDCCAG8, SEZ6, CDC27, RILP, ESYT2, WFDC1, CSPG4, DNAJC21, CDKN1A, CA14, SSNA1, SFTPA1, APCS, SDC4, LTBR, GP1BB, TIMM10, SMAD2, KIR3DL2, BCL2L15, PACS2

Column: media-2.pdf-40-EHD3; media-2.pdf-40-EHD3_1
Genes (106): SIGLEC5, PFDN4, FGR, NUDT10, ADAMTSL2, FCN1, RNASEH2A, GPR158, NCAM1, PARK7, AIF1L, CD274, EIF4B, REG1A, BCL2L1, MSR1, DRG2, WASF1, CD84, C1R, LGALS8, EGFR, PRKAG3, VAMP5, FCER2, IFNGR1, ADRA2A, MEGF9, GOPC, CD200R1, OTUD7B, SFTPA2, SCN4B, MEP1A, TNFSF14, CMC1, GYS1, SERPINB6, GFRA1, PPM1B, SULT1A1, BIRC2, ENDOU, CLEC4C, RAB11FIP3, TMSB10, MTUS1, TMEM106A, AHNAK2, JMJD1C, DECR1, BTD, XIAP, CES1, CDHR5, TAB2, RBPMS2, PHACTR2, CXCL8, ARHGAP1, COL4A4, GALNT5, DRC8, ST6GAL1, UNC79, NT5C1A, REG1B, VIM, SCRIB, INHBC, GIPC3, FCRL2, DBNL, VPS28, SPRY2, IL1RAP, CHI3L1, TRDMT1, DPY30, IGSF9, RELB, RABGAP1L, HBEGF, OSBPL2, APEX1, GZMB, IL4R, TFF1, TIA1, MYDGF, AP1G2, THBS2, FHIT, CXCL5, TXLNA, DPP4, EIF4G1, LDLR, OGT, AARSD1, LRCH4, FAM171B, VAMP8, LRP2BP, MDK, PAGR1

Column: media-2.pdf-41-ATXN10; media-2.pdf-41-ATXN10_1
Genes (106): C6orf58, SIGLEC1, OGFR, SMC3, SH3BP1, ELN, CEP43, FKBP1B, MYO6, ADGRG1, PPP1R12A, ITIH1, ITGB1BP1, LRPAP1, SPP1, MECR, ITGB1BP2, PRUNE2, YES1, MED18, DHRS4L2, GALNT10, ARSB, ECM1, CNTF, USP28, MPRIP, VNN1, DCTN2, STAM, KAZALD1, CTF1, HGS, MXRA8, BRME1, NAGK, MAN2B2, CEND1, NEDD9, SRPK2, CKAP4, LRTM2, CASP8, NME1, TFF2, AGXT, CALCOCO1, CBLN4, CWC15, COL15A1, EDAR, CSH1, MRPL24, ACSL1, TBR1, LAMTOR5, VWC2L, ANGPTL2, RASA1, ABL1, COL2A1, PRKD2, CDK1, TFAP2A, CDH3, KIR3DL1, C9, RAB33A, UBE2L6, PEBP1, DAPP1, LONP1, DSG2, VCAN, CD22, FCAMR, GIT1, BABAM1, NUBP1, PFDN6, BACC1, FH, PALM3, CCL2, CD2AP, PTPN9, MVK, CD46, TSPAN1, PTP4A3, NOS1, PAFAH1B3, HDDC2, MTHFSD, GPD1, LRFN2, AHCY, YOD1, CD2, EP300, UBE2Z, UROS, ERMAP, CDH4, HDAC8, ADIPOQ

Column: media-2.pdf-42-MORF4L2; media-2.pdf-42-MORF4L2_1
Genes (104): DBN1, ITPR1, GFRA2, ACY1, GFOD2, IFNGR2, TCL1B, ACY3, S100A14, PNMA1, INPP1, BRSK2, CEACAM3, ITGA11, PGD, ABHD14B, ADAMTSL5, ALDH2, STK24, LRG1, LYSMD3, LBR, MERTK, GSTM4, SORBS1, EDA2R, IL20, CDKL5, DCN, LAMA4, CNPY4, FDX2, LRIG3, DDHD2, RGL2, ANGPTL7, LIPF, THAP12, ENSA, RBM17, SOD1, EDEM2, RRM2B, MSTN, TTN, ANK2, TREH, ZCCHC8, OXCT1, VPS53, F12, PDCD5, CLSTN1, MAMDC2, GBP6, PCDH7, RNASE6, PECR, IL6ST, DNAJC6, LPP, DDI2, ENPP7, SERPINF2, IVD, CDHR2, EGLN1, IGBP1, REN, HS3ST3B1, FIS1, KLK11, SIT1, TCOF1, MINDY1, CBLN1, LYAR, ADAMTS8, KRT17, GPR15LG, FHIP2A, THSD1, PSME1, NENF, FGF23, RANBP1, ALDH5A1, CDKN2D, GNGT1, IL17RB, ZBP1, ADA2, ANXA2, PAG1, L3HYPDH, KRT8, GMPR, CCL14, APRT, PVALB, MTIF3, IMPA1, SH3GLB2, SERPINA4
